Source: Rummagene, which extracts columns of genes from supplementary tables. Genes are given as human symbols even where the study used another organism, and not in the table's order.

Genes (7): SYPL1, DNPEP, MAN2C1, SDHA, PDHB, PSMD2, SCCPDH
Column: 41467_2025_59209_MOESM8_ESM.xlsx-Supplementary_Fig_7c-Supplementary_Fig_7c

Paper: PMC12019544
